Source: Rummagene, which extracts columns of genes from supplementary tables. Genes are given as human symbols even where the study used another organism, and not in the table's order.

Genes (19): PDE4DIP CTTNBP2 SLC5A6 CHN2 QPRT POFUT1 ASB1 MAD1L1 GYG1 ANKS1A CYTH3 ILRUN ACTA2 RARRES1 ASAP2 FCGBP PREP DDC PDE4B
Column: MOL2-15-3348.nxml--Gene; MOL2-15-3348.nxml--Gene_symbol
Caption: total, Spearman’s correlations were determined for 24 904 probes. Of these probes, 10.9% and 2**5**  Correlation between methylation levels and expression levelsSLC5A6POFUT1CYTH3FCGBPQPRTCTTNBP2RARRES1PDE4BANKS1ADDCPDE4DIPCHN2ASB1ACTA2MAD1L1ASAP2GYG1C6orf106PREP

Genes (18): CTTNBP2 QPRT DDC FCGBP ILRUN ACTA2 GYG1 POFUT1 SLC5A6 MAD1L1 PREP PDE4DIP ANKS1A ASAP2 ASB1 PDE4B CYTH3 RARRES1
Column: MOL2-15-3348.nxml--ENSG

Paper: PMC8637568
